Gene lists read by software from the paper's tables and supplementary files (Rummagene). Names were converted to human gene symbols, whatever the organism studied; row order is not kept.

Genes (68): AKT2 CPT1B HMGCR GYS2 INS-IGF2 PFKFB3 PRKAA2 PLCB1 HNF4A GYS1 MTOR CAMKK2 EEF2K ADIPOR1 CCNB1 PRKACB INSR LIPE PRKAB2 ADIPOQ CPT1C PIK3CB ADRA1A PIK3CA CDKN1A ACACA PIK3R2 ELAVL1 STK11 STRADB SLC2A4 PIK3CG PRKAA1 ACACB EEF2 CCNA1 CAB39 RPTOR BORCS8-MEF2B ADIPOR2 SREBF1 RPS6KB1 AKT1 PPARGC1B CCNA2 CRTC2 CPT1A FASN PIK3R1 TSC2 SLC2A4RG PIK3CD LEP PRKAB1 STRADA PIK3R3 LEPR ADRA1B PRKACG EIF4EBP1 PIK3C3 PRKAG1 CAMKK1 RPS6KB2 TP53 TSC1 PRKAG3 PRKAG2
Column: 41556_2024_1367_MOESM4_ESM.xlsx-Supplementary_Table_7-Unnamed_1

Genes (12): SMAD1 SMURF1 BMPR1B RUNX2 BMP2 BMPR1A BMPR2 TOB2 TOB1 NOG SMAD6 SMAD4
Column: 41556_2024_1367_MOESM4_ESM.xlsx-Supplementary_Table_7-Unnamed_2

Genes (28): SKI SMURF2 BMPR1A GREM2 BMP2 BMPR1B SMAD6 CER1 AMH UBE2D3 AMHR2 ACVR2A SMAD9 ACVRL1 SMAD4 UBE2D1 SMURF1 CHRDL1 FSTL1 ACVR2B BMP10 SMAD1 SMAD7 GDF2 NOG ZFYVE16 SMAD5 BMPR2
Column: 41556_2024_1367_MOESM4_ESM.xlsx-Supplementary_Table_7-Unnamed_3

Genes (20): DRAP1 SMAD4 ACVR2B CFC1 FURIN FOXH1 ACVR1C PCSK6 SMAD3 GDF1 ACVR1B LEFTY2 CER1 NODAL LEFTY1 SMAD2 ACVR2A DAND5 CRIPTO FOXO3
Column: 41556_2024_1367_MOESM4_ESM.xlsx-Supplementary_Table_7-Unnamed_4

Genes (13): FOXH1 ACVR1C ACVR1B SMAD3 FSTL3 ACVR2B SMAD4 DRAP1 INHBB FST SMAD2 ACVR2A INHBA
Column: 41556_2024_1367_MOESM4_ESM.xlsx-Supplementary_Table_7-Unnamed_5

Genes (38): PMEPA1 TGFB1 PPP1CC PARD3 MTMR4 STRAP SMAD2 STUB1 NEDD4L BAMBI USP15 UCHL5 UBB PARD6A TGFBR2 PRKCZ CGN SMURF1 FKBP1A RPS27A NEDD8 SMAD3 UBC PPP1CB SMAD4 F11R CBL XPO1 UBA52 RHOA PPP1R15A SMAD7 TGFBR1 FURIN UBE2M PPP1CA SMURF2 ARHGEF18
Column: 41556_2024_1367_MOESM4_ESM.xlsx-Supplementary_Table_7-Unnamed_6

Genes (131): WWP1 CUL1 PIAS1 SKP1 RHOA HGS JUND UBE2I CDK1 MET CCNB2 KLF6 RAF1 EP300 SMURF2 ZEB1 NUP214 RUNX2 JUNB CREBBP DAB2 PML HDAC1 SKIL SKI MMP12 FOS MYC SMAD7 PJA1 TGFB1 ZEB2 TGFB1I1 FOSB PAK2 PRKAR2A CAV1 SHC1 THBS1 COL1A2 DCP1A PIK3R2 RBL2 ZFYVE16 NEDD9 GRB2 MAPK14 SNIP1 SMAD4 ETS1 TERT MEF2C TAB1 MAP2K1 UCHL5 KLF10 SMURF1 BTRC RNF111 BCAR1 MAPK4 MAP2K6 SRC SMAD3 ROCK1 MAP3K7 SP1 LIMK2 FOXP3 TFDP1 ATF3 YAP1 COPS5 NEDD4L MAPK9 CITED1 CDKN2B PIK3R1 STRAP SPTBN1 SNW1 SUMO1 MAP4K1 SMAD2 ITGB3 MAPK8 TP53 TGFBR2 CCND1 FN1 MAP2K4 PTK2 AKT1 STAMBPL1 AXIN1 TGIF1 TGFBR1 ITGB1 TGFBR3 E2F4 MAP2K3 EID2 ZFYVE9 RBL1 MAP2K2 TRAP1 FOXH1 ITGB4 RBX1 ATF2 ITGA2 KLF11 PARD6A TRAF6 CDKN1A CDC42 MMP1 MAPK1 SIN3A RAC1 JUN APP SIK1 NUP153 PDK1 SOS1 ITCH MEF2A E2F5 PPM1A PIAS2
Column: 41556_2024_1367_MOESM4_ESM.xlsx-Supplementary_Table_7-Unnamed_7

Genes (54): ZNF423 LIF SMAD4 FST THBS1 RUNX2 SMAD7 TGFBR2 FOS NFKB1 SERPINE1 BAMBI IFNG FKBP1A STAT1 JAK1 INHBA JUN TGFB1 TGFBR1 LEFTY2 TGIF1 SMAD6 SMAD2 LTBP1 SMAD5 NOG SKI SPP1 EP300 TFE3 MAPK9 MAPK3 SKIL BMP4 CTNNB1 SMAD1 TNF TGFBR3 EGF STAT3 ZFYVE9 FOXH1 ITGB6 HRAS ZEB2 RUNX3 ENG LEF1 CREBBP LEFTY1 SMAD9 SMAD3 WNT1
Column: 41556_2024_1367_MOESM4_ESM.xlsx-Supplementary_Table_7-Unnamed_8

Genes (14): PIK3CA IRS4 IRS1 SOS1 HRAS PIK3CB PIK3R1 IGF2 IGF1 IRS2 IGF1R CILP PIK3R2 NRAS
Column: 41556_2024_1367_MOESM4_ESM.xlsx-Supplementary_Table_7-Unnamed_9

Genes (46): NOTCH2 NUMB CREBBP RFNG INPP5K JAG2 HDAC2 JAG1 NOTCH4 DVL1 NOTCH1 HDAC1 DTX2 APH1B APH1A HES1 PSEN2 HES5 CTBP1 DLL4 NCOR2 RBPJL DTX4 DVL3 LFNG DLL1 NUMBL ADAM17 MAML3 MFNG KAT2A RBPJ TNF DTX3L KCNJ5 DVL2 NOTCH3 PTCRA DTX3 DTX1 KAT2B NCSTN MAML1 PSEN1 CTBP2 DLL3
Column: 41556_2024_1367_MOESM4_ESM.xlsx-Supplementary_Table_7-Unnamed_10

Genes (19): AMOTL1 YWHAE AMOTL2 YAP1 LATS1 LATS2 CASP3 WWC1 WWTR1 TJP1 STK4 SAV1 NPHP4 MOB1A MOB1B STK3 TJP2 DVL2 YWHAB
Column: 41556_2024_1367_MOESM4_ESM.xlsx-Supplementary_Table_7-Unnamed_11

Genes (22): TEAD2 MAP4K1 STK3 TNIK SAV1 TEAD4 YY1AP1 TEAD3 MAP4K2 YWHAQ STK38L NDRG1 MAP4K3 NF2 TEAD1 LATS2 CXCL10 MST1 MAP4K4 RASSF1 MINK1 LATS1
Column: 41556_2024_1367_MOESM4_ESM.xlsx-Supplementary_Table_7-Unnamed_12

Genes (97): LATS1 CDH4 PRKAR2A CDH8 PRKACG KDR RAC1 CDH18 IGF1R CDH11 FLT3 PRKCE GNA11 INSR CDH5 FLT1 PRKACA CDH17 GNAL TEAD4 CDH6 CDH24 PRKAA1 PDGFRB CDH16 PRKCB NGFR TEAD1 PRKCH YY1AP1 TEAD3 CTNNB1 TCF7L2 CDH20 CSF1R PRKCG PRKAR2B RHOA GNAI2 LEF1 TCF7 PRKAR1A PLCB3 CDH22 FGFR1 NTRK2 MET MST1 PRKACB PRKAG1 KIT PLCB4 PRKAR1B PRKCQ CDH19 PDGFRA FGFR3 PLCB2 GNAI3 CDH3 PRKCZ PRKAG3 EGFR CDH7 PRKAB2 GNAS CDC42 CDH2 CDH9 PRKAA2 CDH13 NTRK1 NF2 TEAD2 FLT4 STK3 TEK SMAD2 CDH1 EPHA2 GNAQ CDH12 SMAD3 PRKAB1 CDH10 PRKCI TCF7L1 PRKCA FGFR4 PRKD3 MTOR PLCB1 PRKAG2 LATS2 CDH15 PRKCD FGFR2
Column: 41556_2024_1367_MOESM4_ESM.xlsx-Supplementary_Table_7-Unnamed_13

Genes (245): RAP1B DUSP4 PPP3CB MAP3K13 BRAF HSPB1 FAS STMN1 NGF CACNG4 CACNA1B NFKB2 MAPKAPK2 MAPK1 PLA2G4F PLA2G4C PTPN5 PRKCD PLA2G4A SOS2 FGF14 MYC CACNG3 CACNA1I TRAF2 RASGRP4 FGF9 FGF3 NR4A1 ELK4 MAP3K7 PPP5C MAP4K1 FGF22 RASGRF1 DUSP16 IL1B MAP3K1 NRAS MAPKAPK5 PTPN7 CACNG1 HSPA1L MAPK14 CACNB3 TAOK3 FOS CACNA1H RELB TRAF6 FGF19 PLA2G4D PRKACG NTRK1 CACNG5 DUSP2 KRAS MAP4K3 CACNB1 IL1R2 MKNK2 TAB1 LRRK2 HSPA6 RAF1 RASGRP2 HSPA1A NFATC3 TAOK2 DUSP6 MAP3K4 MAP2K4 HRAS PRKCG CACNG2 NFKB1 MAP2K5 CACNA1D IL1R1 CD14 CACNA1G JUN ARRB2 PPP3R1 FLNC MAP2K7 CACNG6 GNG12 CACNG7 MAPK10 TNF CACNA2D3 GRB2 MAPK8 MAPK8IP1 RAP1A MAPK11 MRAS AKT1 MAX GADD45A FGF23 MAPK12 FASLG IKBKB MAPK13 FGF8 TGFB1 FGF21 FGF17 AKT3 FGFR1 PPP3R2 GNA12 DUSP3 MAP3K11 IKBKG FGF12 MAP2K3 HSPA2 NLK MAP3K8 PLA2G4B RELA PDGFB RPS6KA5 CACNA1S DAXX MAPK3 FGF10 MAP2K1 CRK FGF6 MAPK8IP3 ATF2 TAOK1 RAC1 DUSP9 CACNA1A HSPA8 FLNA PLA2G4E PAK2 PPP3CA MKNK1 MAP4K4 CACNA2D2 PTPRR RRAS RASGRP3 MAPT MEF2C FGF13 FGF1 TGFBR1 FGF7 MAPK8IP2 SOS1 BDNF CDC42 DUSP1 CACNA1F PPP3CC ARAF HSPA1B RAC2 CACNA2D1 FGFR3 PAK1 CDC25B PDGFRB AKT2 PDGFA FGFR4 CACNB2 MAP2K2 CACNA1C DUSP10 RPS6KA3 RAC3 RRAS2 DUSP7 MAP3K2 NFATC1 MAPKAPK3 MAP3K12 EGFR CRKL CACNG8 MAP4K2 MAP3K5 PRKACA CACNA1E SRF NTF4 TGFB2 ELK1 ATF4 TAB2 FGFR2 FGF16 RASA1 MAP3K6 CACNA2D4 RPS6KA4 CHUK RASGRF2 DUSP8 PRKACB STK4 LAMTOR3 FGF20 IL1A MAP2K6 TGFBR2 CACNB4 TNFRSF1A RASA2 FGF5 NTRK2 FGF18 PPM1A MAP3K20 NTF3 PPM1B CASP3 MAPK7 RAPGEF2 FGF4 STK3 FGF2 DDIT3 TGFB3 PRKCA MAPK9 JUND FLNB FGF11 RASGRP1 ARRB1 MAP3K14 EGF TP53 NF1 ECSIT
Column: 41556_2024_1367_MOESM4_ESM.xlsx-Supplementary_Table_7-Unnamed_14

Genes (91): PSMD10 PSME2 NCOA3 PSMD4 PSMB3 IGF2BP1 UBA52 RAG1 PSMD11 MAPKAPK5 PSME4 PSMD8 PSMD2 PSMD3 CDC14B MYC UBC CDC14A PAK1 CDK1 PSMC4 PRKACG FOXO1 PSMB10 UBB PSMD1 PAK3 PSMA8 PSMA3 PSMA6 KALRN MMP10 MMP2 PRKACB PSMD14 MAPK4 PRKACA PSMD5 CDC42 CDC42EP3 MAPK6 AGO1 XPO1 ETV4 TNRC6B PSME1 TNRC6A PSMB9 PSMA7 RPS27A RAG2 DNAJB1 SEM1 PAK2 CDC42EP2 PSMC1 MOV10 PSMB8 PSMA5 PSMB6 AGO3 PSME3 CDC42EP5 PSMC5 RAC1 HSPB1 CCND3 PSMD12 PSMC2 PSMD13 PSMA4 PSMC3 PSMD7 AGO4 PSMD9 PSMB1 PSMC6 SEPTIN7 TNRC6C PSMD6 PSMB5 PSMB2 PSMB7 PSMB11 PSMA2 PSMA1 FOXO3 AGO2 PSMF1 PSMB4 JUN
Column: 41556_2024_1367_MOESM4_ESM.xlsx-Supplementary_Table_7-Unnamed_15

Genes (58): UBA52 SOS1 UBC FGFR1OP2 MAPK3 GAB2 PIK3R1 FGFRL1 FGF22 HRAS PPP2R1A PIK3CA MAPK1 TRIM24 UBB MYO18A RPS27A STAT3 FGF18 PPP2CA PPP2CB FGF10 FLRT2 BCR FGF1 ERLIN2 SPRY2 FGFR1 SPRED2 ANOS1 FGF3 GAB1 NRAS FGF6 ZMYM2 CUX1 STAT1 PTPN11 FLRT1 FGF9 MKNK1 PLCG1 CEP43 FGF23 FGF4 CPSF6 STAT5B LRRFIP1 CBL FGF20 BAG4 FRS3 FRS2 SPRED1 FGF2 BRAF FLRT3 STAT5A
Column: 41556_2024_1367_MOESM4_ESM.xlsx-Supplementary_Table_7-Unnamed_16

Genes (66): ESRP1 TIA1 POLR2L HNRNPF PPP2R1A FGF6 HRAS FGF22 FGF9 GAB1 BRAF FGFBP1 POLR2D NCBP2 FGFBP2 PLCG1 POLR2I FGFR2 PPP2CB FGF23 SOS1 CBL MKNK1 RPS27A FGF20 UBB FRS2 HNRNPM FGF2 FGF4 PIK3R1 PTPN11 PPP2CA PIK3CA POLR2B FGF10 GTF2F2 MAPK1 SPRY2 ESRP2 HNRNPA1 NRAS MAPK3 UBA52 TIAL1 POLR2A NCBP1 PTBP1 POLR2C POLR2E HNRNPH1 FGFBP3 POLR2K POLR2F FRS3 FGF16 UBC POLR2J GTF2F1 POLR2G FGF1 FGF7 FGF18 POLR2H FGF3 RBFOX2
Column: 41556_2024_1367_MOESM4_ESM.xlsx-Supplementary_Table_7-Unnamed_17

Genes (33): FGF1 PPP2R1A HRAS FGF4 PTPN11 SOS1 GALNT3 GAB1 FGFR3 UBC UBA52 RPS27A FGF2 BRAF FGF23 PIK3R1 FGF18 PIK3CA FRS2 PPP2CA MKNK1 SPRY2 FRS3 MAPK3 UBB FGF20 PPP2CB CBL FGF16 PLCG1 FGF9 MAPK1 NRAS
Column: 41556_2024_1367_MOESM4_ESM.xlsx-Supplementary_Table_7-Unnamed_18

Genes (36): MAPK3 SOS1 UBA52 RPS27A PPP2CB FGF4 PLCG1 FGF23 FGF1 FRS2 FGFR4 FRS3 KRAS HRAS PPP2R1A PPP2CA FGF16 PIK3R1 NRAS CBL FGF9 UBB KLB FGF2 FGF19 GAB1 UBC FGF6 MKNK1 PIK3CA PTPN11 SPRY2 FGF18 MAPK1 FGF20 BRAF
Column: 41556_2024_1367_MOESM4_ESM.xlsx-Supplementary_Table_7-Unnamed_19

Genes (338): MDM2 IFNA17 CREB3 TP53 IL6R IL2RA MAP2K1 FLT4 NTRK2 BAD TCL1A GNB3 COL4A3 FGF12 VWF CHRM2 CREB5 COL9A2 ITGA4 GNGT1 CSF1 IL4R PPP2R5C IL2 EIF4B ITGA11 COL2A1 PPP2R5B IKBKB ITGB8 IL4 RPS6KB1 FGF9 ITGA1 PIK3CD BCL2L11 FGF22 VTN G6PC3 AKT3 GNB1 KITLG CCNE2 MAPK3 GNG2 PIK3AP1 RPS6KB2 EIF4E ITGB7 NTF4 GYS2 COL4A4 ANGPT4 OSM LAMB3 IFNA13 TSC2 FLT1 SGK2 LAMA5 LAMA1 HGF PKN2 COL6A2 LAMB1 ATF6B COL9A1 NTF3 FGFR4 TNXB COL6A5 CREB3L2 EIF4E1B PPP2R2D PDGFRB ANGPT2 ITGB1 IL6 EFNA4 DDIT4 FGF2 PRLR TNN PCK1 FLT3 IL3 CHAD PPP2CB GSK3B FGFR1 GNG12 FGF19 FGF23 FGF3 CCND2 TLR2 INSR IGF1R MAPK1 PPP2R2C EPHA2 PHLPP1 PGF CHRM1 PPP2R1A LPAR1 FGF4 CSH1 NOS3 COL1A2 IFNA10 PDPK1 PPP2R5E EGF OSMR IFNAR1 LAMA2 JAK1 PPP2R5A ITGAV IRS1 FOXO3 JAK3 THBS4 IFNA7 EPO LPAR5 THBS2 RAC1 EIF4EBP1 IFNA6 SYK FGF13 PRKAA2 GH1 NGF CREB3L3 TNC CSF3 FGF11 THBS3 LAMC3 CDK6 THBS1 NFKB1 FGF1 LPAR3 COL6A1 PDGFD MLST8 COL4A5 MET IL7 STK11 CCND1 CDC37 IL3RA VEGFB PRL INS PIK3CB CCND3 TNR COL4A2 NTRK1 ITGA3 EFNA3 IL2RB FGF20 THEM4 FGF10 IFNAR2 IKBKG RHEB IL2RG VEGFC CDK4 PIK3R6 FGF6 IL7R RELN IFNA5 PPP2R3B FGFR3 LAMA4 LAMA3 EFNA2 PTK2 PIK3R3 HSP90B1 KIT CREB3L1 PDGFC RPTOR COL1A1 ITGA6 SOS2 PHLPP2 PIK3R5 MCL1 EPOR LAMB4 KDR ITGA9 LAMC2 IFNA8 BCL2L1 PIK3R1 CREB1 JAK2 GNG7 NGFR RELA ITGA2B IFNA2 FGFR2 CSH2 HRAS IFNA21 SGK1 PPP2R1B ITGA10 RBL2 VEGFA TEK PRKCA LPAR6 PDGFRA ITGB6 MTOR PRKAA1 EFNA1 COL4A1 PPP2R5D COL4A6 CSF3R FGF8 RAF1 ITGB5 PPP2R3C BDNF MYB PIK3R2 GNG10 FGF7 MYC IGF1 CSF1R SGK3 PDGFB HSP90AB1 FGF18 AKT2 CD19 G6PC1 ITGB4 GRB2 IFNB1 TCL1B LPAR4 CDKN1B LPAR2 ITGA2 PPP2CA ITGA8 GHR EFNA5 EGFR TSC1 ITGB3 GNG8 COL6A6 PIK3CG NRAS MAP2K2 ITGA7 KRAS PKN1 TLR4 GNG4 EIF4E2 ANGPT1 FGF14 HSP90AA1 VEGFD IFNA1 CDK2 CREB3L4 PIK3CA IGF2 CASP9 GNG3 IFNA16 GNG13 IBSP FN1 COL6A3 FLT3LG PCK2 PPP2R2B PPP2R2A ATF4 F2R GNG11 COMP ATF2 FASLG PKN3 IFNA4 LAMB2 IFNA14 AKT1 GH2 ITGA5 GYS1 CHUK GNB4 FGF5 GNG5 RPS6 G6PC2 SPP1 FGF17 BRCA1 GNB5 LAMC1 SOS1 GNGT2 CDKN1A PTEN PDGFA BCL2 PPP2R3A FGF21 TGFA COL9A3 GNB2 CCNE1
Column: 41556_2024_1367_MOESM4_ESM.xlsx-Supplementary_Table_7-Unnamed_20

Genes (27): AKT2 MTOR LAMTOR2 YWHAB SLC38A9 RPS6 RPS6KB1 LAMTOR3 AKT1 RRAGC TSC2 EIF4E RRAGD LAMTOR4 RHEB RRAGA TSC1 EEF2K MLST8 LAMTOR1 EIF4B EIF4G1 RRAGB AKT1S1 LAMTOR5 EIF4EBP1 RPTOR
Column: 41556_2024_1367_MOESM4_ESM.xlsx-Supplementary_Table_7-Unnamed_21

Genes (43): CSNK1A1L CSNK1G3 SMURF2 SPOPL IHH SHH CSNK1D CCND2 CDON DHH GLI1 PTCH1 CSNK1A1 SMO SPOP GLI2 KIF7 PRKACG BOC GRK3 FBXL17 GRK2 CSNK1G1 CSNK1G2 PTCH2 GPR161 GAS1 SUFU EVC2 CUL3 PRKACA CSNK1E EVC LRP2 SMURF1 CCND1 ARRB1 ARRB2 HHIP GLI3 BCL2 PRKACB KIF3A
Column: 41556_2024_1367_MOESM4_ESM.xlsx-Supplementary_Table_7-Unnamed_22

Genes (43): CYP26A1 PPARD PDHX CPT1A RDH13 RDH5 PDK1 PDHA2 RXRA PDHB CRABP2 RDH14 PDHA1 RARG DHRS4 CPT1B DHRS9 RDH11 ADH1A ALDH1A2 PDK3 ALDH8A1 PDK4 PDK2 CRABP1 DLAT SDR16C5 RARB RARA CYP26B1 RXRB DLD CYP26C1 ALDH1A3 ALDH1A1 ADH1C ADH4 RDH10 RDH16 FABP5 DHRS3 AKR1C3 RXRG
Column: 41556_2024_1367_MOESM4_ESM.xlsx-Supplementary_Table_7-Unnamed_23

Genes (51): APC CSNK1G1 CSNK1D GSK3A NLK CTNNB1 PIP5K1B TCF3 MTOR FRAT1 ROR1 TEK PRKCB DVL3 NFATC2 MYC AXIN1 CCND1 CSNK1A1 PRKCG TCF4 CDK6 TSC2 TSC1 MAPK9 MAPK8 GCKR DVL2 PRKCA BCL9 SOX1 LRP5 RAC1 MAPK1 GSK3B LRP6 PPARG RHOA AXIN2 LEF1 ARRB2 CTBP1 TCF7L2 GJA1 CSNK1E PI4K2A AKT1 DVL1 ROR2 RYK MAP3K7
Column: 41556_2024_1367_MOESM4_ESM.xlsx-Supplementary_Table_7-Unnamed_24

Genes (114): PRKCA WNT16 VANGL2 WNT6 LRP6 VANGL1 WNT2B CTBP2 CCND2 CAMK2B PPP3CA PRKCG DVL2 CSNK1A1L FZD9 CTBP1 JUN FZD2 WNT10B MAPK9 CER1 WNT5B DKK4 MAP3K7 WNT11 FRAT1 CTNNB1 AXIN1 WNT2 PPP3R1 CXXC4 KREMEN1 WNT3A WNT7B ROR2 WIF1 FOSL1 PLAU RYK CAMK2A WNT7A SFRP4 CSNK2A2 WNT3 DVL1 CHD8 WNT10A LEF1 NFATC4 PPP3CB NFATC3 SFRP1 RHOA TCF7L2 CCND1 NOTUM DAAM2 DKK2 PLCB1 SFRP5 SENP2 INVS DAAM1 WNT5A CSNK2B CCND3 FZD3 SFRP2 CSNK1E CAMK2G NFATC2 TCF7L1 WNT4 SERPINF1 PPP3R2 FZD8 CSNK1A1 CAMK2D PLCB4 PLCB3 FRAT2 PLCB2 WNT1 FZD5 NKD2 RAC1 NFATC1 SOX17 DVL3 APC DKK1 LRP5 CSNK2A3 ROCK2 FZD7 PRICKLE1 MYC FZD10 ROR1 MAPK8 CTNNBIP1 NKD1 FZD1 PORCN PRKCB TCF7 NLK PRICKLE2 CSNK2A1 SOST FZD6 GSK3B PPP3CC GPC4
Column: 41556_2024_1367_MOESM4_ESM.xlsx-Supplementary_Table_7-Unnamed_25

Genes (144): GNB2 PSME3 PLCB2 GNG2 AP2A2 MYC RHOA PFN1 PPP3R1 TCF7L1 GNG8 PSMD4 GNAO1 SMURF1 PSMD13 GNG7 PSMD6 PRICKLE1 PSMC3 ITPR1 VANGL2 PDE6G PSMD2 PSMB3 NLK PSMA5 PSME1 PLCB1 PSMB2 LEF1 UBC PSMD8 PSMA7 RAC3 PSMD10 PRKCA GNAT2 SEM1 PSMC1 PSMD9 SCRIB GNGT1 AGO1 TNRC6C WNT11 PSMB6 FZD5 PSMF1 CLTB GNG11 FZD1 TNRC6B PSMB11 GNG12 PARD6A PSMA1 MAP3K7 GNB5 PRKG2 PSMB10 ARRB2 WNT4 FZD6 WNT1 PSMC5 CTNNB1 GNB3 CAMK2A PSMD3 GNG13 GNG5 UBB MOV10 FZD8 PDE6B PSMA6 GNGT2 AP2B1 PSME2 RAC2 PSMD5 DAAM1 GNG4 WNT5A CLTC GNG3 TNRC6A PRKCB FZD4 PRKG1 PPP3CB ROR1 PSMD1 PSMB9 PSMD12 PSMD7 ITPR2 FZD2 PSMA8 DVL3 FZD7 AGO2 AGO4 AP2M1 DVL1 AP2S1 SMURF2 GNB4 PSMB5 GNG10 PSMA4 PRKCG AGO3 PLCB3 PSME4 ROR2 FZD3 UBA52 PPP3CA CLTA PSMA2 RAC1 PSMC2 TCF7 TCF7L2 PSMA3 PSMB8 PSMB1 PSMD11 WNT5B ITPR3 PSMB4 PSMB7 PDE6A AXIN2 GNB1 PSMC4 DVL2 PSMC6 AP2A1 CALM1 NFATC1 RPS27A PSMD14
Column: 41556_2024_1367_MOESM4_ESM.xlsx-Supplementary_Table_7-Unnamed_26

Genes (229): PSMD3 WNT8B H2AC19 H3C6 H3-3A WNT9A H2BC3 H2AC8 H2AJ TERT PSMB10 H2BC6 PYGO1 H4C5 CSNK2A1 H2BC7 PSMA2 H2AC7 PSMA8 USP8 SOX2 SRY PSMB8 PSMD7 RSPO1 PSMA3 H2BC5 WNT1 AKT1 BTRC H2BC15 RUVBL1 DACT1 H4C6 LEO1 H2AZ1 TCF7L1 PSME1 PSME3 PSMD12 SOX4 H4C12 RBX1 CBY1 PPP2R5A SMARCA4 H4C8 MYC H4C13 LGR4 PSMB3 BCL9 PSMB5 DVL2 SOX17 H4C11 CCDC88C SOX9 XPO1 PSMB6 H2AC4 CTBP1 PSME2 H3C1 H4C2 H2BC26 KREMEN2 H3C10 PSMA6 H2BC21 PSMA1 CSNK1G2 PSMD2 LGR5 AMER1 PPP2R5C WNT3 PSMC3 RNF43 LGR6 DKK4 FZD4 RSPO4 H2BC17 H2AX MEN1 APC H3C11 PSMA5 CSNK1E SOX7 PSMB9 H2BC12 HECW1 H2AC6 GSK3B DVL3 PPP2R1B SOX3 PSMD13 HDAC1 PSMD10 AKT2 PSMC1 SOX6 FZD8 LRP5 FZD5 KLHL12 PYGO2 PSMF1 PSMD14 H2BC10 CSNK1A1 PSMC4 PSMD11 TLE1 H3-3B PPP2CA TRRAP PSMA4 PSMB4 PSMB11 WNT3A H2AC14 XIAP RSPO3 PSMB1 FRAT2 CREBBP PSMB7 RSPO2 CDC73 WIF1 H4C3 H2BC14 TCF7 H4C4 AXIN2 ASH2L PSMC6 H3C14 H3C15 H2BC13 H3C8 PPP2CB UBA52 KREMEN1 PSMC5 H3C4 H3-4 PSMD4 UBB TNKS PSMA7 SFRP2 RUNX3 DKK1 PIP5K1B H4C15 H2AZ2 FZD6 H4C14 PPP2R5E H2BC1 PSMB2 CUL3 SEM1 CTNNBIP1 PSMD5 H3C13 PSMD9 PSMD1 AXIN1 EP300 SFRP1 TNKS2 H3C7 SOX13 TCF4 FRAT1 TLE3 WNT4 CAV1 DVL1 H3C12 H4C1 CSNK2B CTNNB1 CSNK2A2 H2AC20 RNF146 TCF7L2 ZNRF3 SOST H2BC12L LRP6 PSME4 YWHAZ FZD2 PSMD6 RBBP5 UBC H2BC8 WNT8A RPS27A BCL9L PPP2R5B KMT2D PSMD8 FZD1 DKK2 H4C9 PSMC2 KAT5 SMURF2 TLE2 PPP2R5D PPP2R1A LEF1 USP34 H2BC9 WNT5A H2BC4 TLE4 H2AC18 CHD8 H2BC11 H2AB1
Column: 41556_2024_1367_MOESM4_ESM.xlsx-Supplementary_Table_7-Unnamed_27

Paper: PMC10940163 (part 2 of 2)
